Paper: PMC6533306 (part 1 of 2)
Gene lists read by software from the paper's tables and supplementary files (Rummagene). Names were converted to human gene symbols, whatever the organism studied; row order is not kept.

Column: 41598_2019_44076_MOESM15_ESM.xlsx-Sheet1-Unnamed_15
Caption: had both differential gene expression and open chromatin regions in T2D islets (Supplemental Table **15**)  Table S15
Genes (50): WASF3 CACNA2D2 CHST9 PNISR ITIH5 FGGY CYB5A ALDOB THBS2 NAV3 PKHD1 COL4A1 HNMT NID2 BICC1 PDE3A KCNH6 NREP MAN1A1 BMP5 MANBA BHLHE41 SH3PXD2B LRP4 SEL1L3 MGST1 NEDD4L SLC16A7 ENAH CDH6 MMP14 TSKU RHOF GDF11 C2CD2 SH3D19 PDK4 PAQR6 GALNT2 EPHA3 ANK1 UGGT1 PKIB CDC42EP3 DKK3 FSTL4 EPC1 CRY2 SLC4A4 FMNL2

Column: 41598_2019_44076_MOESM15_ESM.xlsx-Sheet1-Unnamed_16
Caption: had both differential gene expression and open chromatin regions in T2D islets (Supplemental Table **15**)  Table S15
Genes (53): FGGY PDE3A NAV3 PNISR CHST9 NEDD4L SLC16A7 FMNL2 FSTL1 SLC4A4 CDC42EP3 WASF3 FSTL4 MAN1A1 TSKU PAQR6 MGST1 EPC1 COL4A1 MMP14 ENAH ITIH5 CRY2 HNMT LRP4 C2CD2 NID2 NREP ALDOB PDK4 CDH6 BICC1 BMP5 DKK3 RHOF MANBA ANK1 PKIB GALNT2 PKHD1 GDF11 MT1E CACNA2D2 SEL1L3 SH3D19 UGGT1 KCNH6 INHBA THBS2 EPHA3 BHLHE41 CYB5A SH3PXD2B

Column: 41598_2019_44076_MOESM11_ESM.xlsx-Sheet1-Unnamed_15
Caption: chromatin peaks were found to differ between T2D and non-diabetic islet donors (Supplemental Table **11**)  Table S11
Genes (675): PRDM11 EPC1 PIK3CG PRR20E MTMR12 MT1G CDV3 SOS1 PSME4 THSD7B TOP6BL ECE1 APPL2 PBX1 GAP43 AMIGO2 RAB44 PLXNB3 SLC3A2 XPNPEP1 GATA6 CPA4 NFKB1 KLRK1 NID2 FBRSL1 NOBOX SLC9A8 PNLIPRP2 FST SLC16A14 MITF XCL1 SLC16A7 SLC4A4 TMEM131L MPEG1 KANK1 SPTB PPM1H EPS8 NRG2 MTNR1B RIMS1 GPR22 SLC35E1 RNF150 FNIP2 INTS8 TMTC2 FREM1 NTS AKAP13 GNAI1 CRB1 TACC2 SOX6 NSMCE3 NAV2 RGS17 ARHGAP42 PPP2R1B MYO16 DDN RBFOX1 SLC29A4 CNTN6 DIP2C SIGLEC15 DBI DRC2 HINT1 ELAPOR2 EGFR PPM1A DIS3 VWDE NUAK1 PPP1R3E CCNL1 ADGRL3 ARID5B KCNK10 VASH1 TPBGL PAPOLG FAM135B XBP1 KCTD12 CASTOR1 NAF1 MMS22L DHRS7 FRMD3 COXFA4 AGMO ARHGAP12 CCN2 GAL HECTD4 SLC2A13 TAGAP TSN B3GNT5 CAMK2G SLC39A14 ELN CLIP4 IFI27L2 DIO2 ATP6V1H SLC25A26 HACE1 RTN4RL2 BFSP2 RAB17 LIFR TPTE ZNF148 CYP2J2 TNFSF13B CHRNB4 RAP1GAP DDC HNMT COL24A1 CNTN5 MIPOL1 AGPAT4 LSM6 TMEM134 CTNS C7orf33 ANO5 FAXC ZC3H12C ENPP2 BICC1 E2F8 LOC102724652 CD34 RASSF3 RGS20 NRXN1 PDLIM5 DERL1 LMO3 HEY1 PTPRQ HCCS ECE2 SLC41A1 NXPE2 LMO4 DIDO1 MTHFD1L PRRX1 FOXO3 SIM1 ALDOB AQP4 PTMA BBS12 FOLH1 CPQ MRPL33 HCRTR1 FMNL2 NFATC1 PLOD2 CPOX THAP2 ZNF521 TM9SF3 FAM107B MBP KCNIP4 EFNA4 HADH PSRC1 FGGY AMBRA1 CBLN2 CDH18 ZEB1 PPP1R17 MAST3 SOCS1 SLC9B1 THBS2 PPP2R2B GALNT2 VEGFA PEBP1 BACH1 PARM1 FOXN3 CYP7B1 CBS RPS27A SPP2 MBNL2 KDM2B MCC CRISP1 LAMP2 ARFGEF2 IL1RN GJA10 PNMA1 RNF180 BRINP3 ACTR3C EPHA3 SH3BP4 KCNV1 DLG2 CLEC4E NAV3 NIPAL4 ZFPM2 LPA SYTL3 SHISAL2B IGDCC4 ZAR1 DHFR2 RWDD1 COBL SYNPO GNG2 LPAR6 EGFLAM SND1 TP53I11 BAMBI SLC16A12 CLXN TM4SF1 GDNF GABRA2 MAN1A1 DAP ROBO1 CERKL NEDD4L TIAM1 SLC46A3 RP1 ITIH5 SLC15A5 PGRMC2 HAUS7 BHLHE41 AGPAT3 POTEJ FGFR1 SLC5A12 ARL6IP6 FBXL16 TCP10L FERD3L FSTL4 PDK4 CNTNAP5 ARFGEF3 ICAM1 CD47 CAPN2 ITGBL1 SH3D19 KCNH6 ZNF365 PYROXD2 ARHGEF3 PDE9A AADAC PLEKHA5 MLPH BOC EPB41 CCDC182 ALCAM EPB41L4B PNISR ANK3 HHEX CYB5A LUZP2 EEFSEC LRP2BP DGAT2L6 FOXH1 STMN2 SLC25A34 RPS6KA2 RPTN CABS1 DKK3 NKX3-2 GRAMD2A MUC15 PLS1 RYR2 TSPAN12 MYOZ2 CDKL3 EIF3L SLC7A1 LCORL MGST1 GLIS3 TRPA1 KMT2E CALCRL GPR160 CDK5R1 CGNL1 CNIH3 MYRFL TMEM200A PCDH17 OR2A14 APOL4 BIRC2 RAET1G GDF11 PKIB PLXNC1 DGCR2 TACR2 TESC EIF3H INPPL1 PDE4D SLITRK3 GLS VPS50 CACNA2D2 CSNK1G3 NREP TTC33 AMOT PSMA1 MATR3 GARS1 SORBS2 SLC20A1 SESN3 SELENON VPS37D RIOX2 ASAP2 ZIC4 NTMT1 MYH15 COL21A1 RETREG1 SLCO2A1 CDH6 NRP2 ELAVL4 CCNG2 WFS1 FOXP1 GDF6 PRG3 SIRT6 ZBTB14 FABP12 CETP DCP2 INSIG1 LRMDA ENTREP2 TTC39C GALNT4 MAP1LC3B DPYSL2 COTL1 PLXNA2 FHOD3 IPO11 DAOA ZNF703 PSMD2 ARFGAP3 SMAD2 CARHSP1 OLIG3 TNFRSF10D PTPN9 QSOX2 CLPB ESM1 PLCB4 SMAD3 ITIH4 SPRY1 CDH9 CADM1 SLC35D4 PPP1R3A FAR2 ZFX FUT9 NFXL1 NKAIN2 CNTNAP2 FYN NALCN SNAI3 DPP9 KCNE4 PRDM9 PKHD1 SERBP1 ACOT12 CGGBP1 PDE3A KCNN2 CHD7 TRIM69 DAGLA TRANK1 MESP2 RASD1 EEPD1 UFL1 PSD3 GLCCI1 MC4R PRR15 C1orf21 DLC1 DAPP1 USP6NL ATG5 PTPN3 ZC3H14 ZXDC ADAMTS20 SP6 CHRD ERMN PLEKHG4 AMBP EDIL3 SLC6A15 KLHL32 PCDH18 ISM1 MAPRE3 ADAMTS16 HECTD2 H2BC13 EPB41L4A IMPDH1 JMJD1C AGTR1 SHQ1 HAND1 SOX17 NFATC2 CMC4 GRXCR1 RPS6KA4 ARPP21 TENT5C BCAR3 PDZD2 DZIP1L ADCY2 SNRPN ANK1 PCMTD1 TMEM184B ARHGEF10 CNTFR CRY2 TRAPPC9 GATAD2A CRYGA LMNTD2 DHX32 NAT9 CARMIL1 BIN1 PELI2 AMTN FAM53B SPOCK3 ADAMTS18 AJUBA KIAA1217 DSEL FRMPD4 MRPL28 CDC42EP3 CISH DDAH1 ESPN CENPO PLXNB2 SMIM45 PTPRC PHF3 BMP5 WWP2 BMPER EXOG TMA16 ALKBH5 TTC29 CDH20 MAEL SACM1L LYPD1 C20orf144 SLC39A8 PGCKA1 GBE1 CD93 ARID5A CD9 ABLIM1 DNASE1L3 SEL1L3 DPYS MMP14 CHST9 TYW5 DUSP12 KLF11 C4orf51 RAP1GAP2 CD44 ZNF608 RHEB GRIA1 ETV6 CLEC2A TSKU PRMT8 VLDLR SMIM10L2B FAM219B STIM2 DPYSL4 DNAJB6 CEP57 DMAC1 PPIF JAG2 CNTLN TRPC4 EMC2 CORO2B TMEM236 MALRD1 KLF13 ADGRV1 UGGT1 PRLH HDAC9 ESRRG HUNK IRF2BPL LRRC3B FABP5 SCIN CABCOCO1 NDST4 GALNT8 KHDRBS3 PLCL1 ATXN7 MYCBPAP NRXN3 SSH1 DEFB135 ACTL6A LRIG3 PNLIP IRF7 CASP4 PHYHIP RIF1 LPP NAPG SLC45A3 CXCL13 CHRNB2 EN1 INTS12 CTNND2 SERPINI2 WASF3 UBASH3A LIMS1 EXOC3L4 LRP4 ANO6 ARHGEF2 TBC1D8 NR3C2 BEND3 ARL4C MCF2L2 TAS2R1 SGMS1 KCNIP1 SCN3A SF3B5 TNK1 RGMA CHAT FAM76B PM20D1 CRBN AGAP1 TMEM163 AEBP2 SEMA6A MANBA RRAGB UTP23 TENM2 LRRC72 RBMS1 TCEA3 SLC7A2 ANKRD33B PLA1A MSRA PSKH2 TATDN2 STK24 SH3PXD2B SLF1 RGL1 ETFBKMT NCAPG2 ENTPD4 HMGA2 RSPH1 BEST3 CIROZ SLN KCMF1 YEATS4 SMPX CASP8 RUNX1 A4GALT CNGA2 COL4A1 SCN7A IGF1 IFI44 C2CD2 NPFFR2 RHOF CPEB3 LRFN5 TTC39B TDRD3 DRAM1 SH2D6 IL17F ENAH PAQR6 LRRIQ1 VXN FTHL17

Column: 41598_2019_44076_MOESM11_ESM.xlsx-Sheet1-Unnamed_16
Caption: chromatin peaks were found to differ between T2D and non-diabetic islet donors (Supplemental Table **11**)  Table S11
Genes (729): PDE9A GAL GAP43 NRP2 MANBA FREM1 ELN DMAC1 EXOG FBXL16 BEST3 RIF1 CERKL ECE2 EGFR MITF FSTL4 TCP10L KCMF1 ADAMTS16 SLC5A12 IGSF10 MIA2 XBP1 IFI44 SIM1 NFKB1 RAB17 FAR2 PLCL1 SPRY1 CTNND2 TSN FRMD3 ADCY2 SF3B5 RNF150 VPS37D CNTN6 CDH6 LSM8 PELI2 FNIP2 ARHGEF10 MCF2L2 UBQLN2 KDM2B HMGA2 NRXN3 KCNA6 RGL1 NTS SLC29A4 IL1RN ZNF148 SMAD2 TESC ACTL6A DNASE1L3 SEL1L3 ARHGEF3 ALDOB RGS17 ARFGAP3 GALNT2 GNG2 PSME4 LMNTD2 AQP4 TACR3 ACOT12 CHAT STMN2 SLC9B1 UFL1 LRRC3B DPP9 EPB41L4B TAS2R1 RGMA PBX1 LRRIQ1 EPHA3 AMBRA1 LAMP2 GALNT4 LRFN5 GDF6 SGMS1 MAST3 ENTPD4 RASD1 ZC3H14 ARID5B PTPN9 CHD7 ZFPM2 SCN3A CRB1 CLIP4 TBPL2 DBI TTC39B FAM107B FGFR1 SH2D6 CYP7B1 PEBP1 MPEG1 IRF2BPL SOX17 ENTREP2 ARHGEF2 DZIP1L EFNA4 BACH1 AKAIN1 ROBO1 PDLIM5 MAN1A1 CNGA2 KCTD12 PNLIPRP2 RETREG1 PPP1R17 SLC35E1 DHRS7 MMS22L RRP8 FGGY PPP1R3E DIDO1 PPP1R3A WFS1 SIGLEC15 MYO16 SLF1 LMO3 SLC39A14 PLEKHG4 GBP2 LRIG3 PIK3CG NAT9 CNTNAP5 WWP2 SH3BP4 CLXN INTS8 RP1 MMP14 CASP8 PTPN3 CASTOR1 OR2A14 FUT9 SLC4A4 USP6NL H2BC13 RNF180 VXN GLS NALCN PRR20E SSH1 RAB44 SLC7A2 ZEB1 RAP1GAP SLC2A13 GDNF INPPL1 OR4N2 TNFSF13B SPTB FMNL2 LRP2BP AGPAT4 PTMA SYTL3 KIAA1217 NAV3 ZBTB14 GATA6 PLXNB2 TYW5 DIP2C AGPAT3 SERBP1 CDV3 BMP5 BIN1 DRC5 SLC15A5 TMEM200A ENAH ATP6V1H ARFGEF3 SYNPO STIM2 RYBP CASP4 WDFY2 ESPN CNTNAP2 UGGT1 CHRD FHOD3 DMRTA1 FRMPD4 MT1G HTR1F CRY2 CNKSR3 HHEX NOBOX NFXL1 TMEM215 GJA10 BAGE EIF3L FYN RIMS1 GATAD2A LPP NRXN1 IPO11 GLCCI1 DGCR2 OTULINL TBC1D8 DPYS GLIS3 BAMBI PPM1A XCL1 CEP57 FABP12 CNTFR ARFGEF2 SLC25A26 NCAPG2 MC4R VEGFA NPFFR2 VLDLR EEFSEC ANO5 CD47 LRP4 CDRT15 STK24 E2F8 RAP1GAP2 OLIG3 FAM135B TOP6BL RBM41 HAUS7 TDRD3 CHRNB4 MRPL28 RWDD1 TM9SF3 ADAMTS20 LIMS1 KCNJ6 NEDD4L NAF1 PSMA1 C7orf33 DRC2 PRDM9 SOCS1 AGMO ERMN HNMT COL4A1 ANK3 CNNM3 KLRK1 DGAT2L6 ARL6IP6 AEBP2 PCDH18 ARHGAP42 FAXC DPYSL4 GPR45 LCORL TRPA1 COBL ITIH4 KCNE4 C1orf21 MYCBPAP CHST9 RTN4RL2 NKAIN2 TRAPPC9 FAM219B ZFX CD34 CD44 FOLH1 PARM1 KCNE2 CDC42EP3 FOXH1 SHISAL2B CLEC4E THSD7B SH3PXD2B AGAP1 CRBN ATXN7 CSNK1G3 ATG5 TAGAP DDC ELAPOR2 TMEM242 NHLRC2 IRF7 AMOT ALCAM PDE4D RBMS1 HADH AADAC UBASH3A PDZD2 LRMDA DDAH1 CLPB CARMIL1 COL21A1 RPS6KA4 TSPAN12 HACE1 FAM53B ARL4C CPOX SHQ1 PSMD2 GRAMD2A GRIA1 SELENON SLC16A12 CDH18 MCC ETFBKMT MGST1 PLA1A DAP AMTN TTC29 BCAR3 ETV6 MATR3 PKIB ARHGAP12 MRPS23 CABS1 XPNPEP1 MALRD1 ICAM1 PTPRC ENPP2 GRXCR1 VPS50 PRMT8 FOXN3 PLXNB3 KLF13 TMEM131L ELAVL4 LYPD1 TTC33 CGGBP1 PHF3 KMT2E B3GNT5 MBP DERL1 PPIF CCNG2 PKHD1 THBS2 IFI27L2 SLITRK3 BRINP3 PAQR6 CLEC2A SLC6A15 PLOD2 SIRT6 EGFLAM COTL1 RHOF TM4SF1 LPA MYH15 ST6GALNAC5 MTHFD1L CCDC39 SPOCK3 NUAK1 DPYSL2 SLC3A2 EPB41L4A ADAMTS18 KLHL32 ADGRL3 MAP1LC3B C2CD2 INHBA LSM6 HECTD4 THAP2 LIFR ANKRD33B LRRC72 HCCS EPB41 DKK3 TMTC2 TIAM1 SLN RPS6KA2 BICC1 BBS12 KANK1 EN1 CORO2B SACM1L VASH1 SCN7A CBS DEFB135 NAV2 RRAGB EDIL3 KHDRBS3 LOC728743 FAM76B DHX32 EPC1 CCDC182 CYP2J2 SND1 NTMT1 ARID5A TPTE HAND1 ZC3H12C RSPH1 TMEM135 FERD3L RHEB EIF3H TTC39C NXPH2 ZAR1 NAPG SNRPN ZBTB20 LMO4 FBRSL1 ALKBH5 AMBP SLC35D4 CETP PPP2R1B UTP23 CYB5A TNFRSF10D NSMCE3 MYOZ2 SLC16A7 DCP2 DNAJB6 CDH9 DSEL KCNIP4 CRISP1 ANO6 WASF3 SMIM45 ZIC4 IL17F HDAC9 MAPRE3 GPR151 GBE1 PRG3 SP6 SMPX AGTR1 MYRFL HCRTR1 TACC2 RYR2 NABP1 ECE1 EXOC3L4 YEATS4 RPS27A A4GALT NID2 GEMIN8 PRRX1 IGF1 TMA16 TRANK1 PLXNC1 QSOX2 AJUBA CISH PTPRQ PLXNA2 MT1E TENM2 CALCRL AKAP6 TMEM163 RASSF3 BOC NIPAL4 SCIN CCNL1 GNAI1 COL24A1 TNK1 RIOX2 FABP5 MAEL IGDCC4 JAG2 CAMK4 MESP2 MIPOL1 CGNL1 TPBGL SEMA6A SMIM10L2B CAPN2 DAOA CABCOCO1 CAMK2G CHRNB2 PAPOLG MSRA ISM1 POTEJ EMC2 ANK1 CPEB3 PNISR CACNA2D2 SLC41A1 RPTN TRPC4 ATOH1 JMJD1C NFATC1 BEND3 PHYHIP MRPL33 PRR15 NKX3-2 NFATC2 GPR22 PNMA1 CDK5R1 TP53I11 ABLIM1 NDST4 SOX6 NR3C2 DIO2 COXFA4 SLC6A5 TATDN2 HECTD2 INTS12 PSKH2 CPA4 RAET1G CIROZ ZNF365 FST DLG2 CD93 CDKL3 CTNS CXCL13 PNLIP BMPER TSKU KCNV1 EEPD1 INSIG1 KCNK10 PPP2R2B CADM1 MUC15 LPAR6 HEY1 NXPE2 TRIM69 ASAP2 PDE3A TMEM134 DDN ZNF521 ACTR3C STX11 SLC39A8 AMIGO2 CNTLN NRG2 GDF11 CBLN2 MTMR12 CARHSP1 FOXO3 ZNF703 EPS8 BIRC2 HUNK TCEA3 SPP2 SLC7A1 KCNN2 FARSB DRAM1 SLC20A1 LOC102724652 PLCB4 PPM1H CD9 GABRA2 SLC16A14 MTNR1B APOL4 P2RY1 SLC45A3 AKAP13 ARPP21 VWC2 PLEKHA5 BFSP2 ZXDC DUSP12 SNAI3 ADGRV1 ZNF608 HINT1 DAPP1 SLC25A34 CNIH3 SESN3 TMEM184B RLIM PGCKA1 NREP TMEM236 FOXP1 C20orf144 KCNH6 DLC1 FTHL17 PM20D1 PGRMC2 APPL2 PYROXD2 VWDE SLC46A3 CRYGA TENT5C IMPDH1 CMC4 KLF11 DHFR2 TACR2 FSTL1 RGS20 PRLH KCNIP1 MGAT4C SOS1 RBFOX1 CDH20 CPQ GPR160 ITGBL1 CENPO C4orf51 MLPH MBNL2 ITIH5 PLS1 PCDH17 CNTN5 ESM1 SH3D19 ESRRG ATOH8 MLANA PRDM11 SORBS2 SMAD3 PCMTD1 PDK4 NKAIN3 CCN2 PSRC1 LUZP2 BHLHE41 DIS3 HTR1A PSD3 ATXN7L3B SERPINI2 DAGLA SLCO2A1 SLC9A8 KRR1

Column: 41598_2019_44076_MOESM6_ESM.xlsx-Sheet2-Unnamed_14
Caption: less than 0.01 were excluded. We found 13 SNPs from Scott et al. and **6**  Table S6
Genes (40): PLEKHA1 LPP EHBP1L1 GIPR CTRB1 MACIR DGKB GPSM1 NCR3LG1 WFS1 KLHL42 FBXW7 KCNJ11 ARAP1 HMG20A ALKBH3 VPS26A NUDT5 MTMR3 LIF CTRB2 ITGB6 PCGF3 ADCY5 HNF1B NRXN3 PTPRD PPARG KRTAP5-6 GLIS3 IGF2BP2 SLC30A8 THADA YKT6 VPS33B HHEX ZZEF1 ANK1 CDKN2B ZMIZ1

Column: 41598_2019_44076_MOESM6_ESM.xlsx-Sheet2-Unnamed_15
Caption: less than 0.01 were excluded. We found 13 SNPs from Scott et al. and **6**  Table S6
Genes (43): NUDT5 KLHL42 KCNJ11 ZZEF1 GIPR MTMR3 INAFM2 GPSM1 VPS33B MACIR RCVRN ZMIZ1 CDKN2B VPS26A DGKB EHBP1L1 LIF LPP WFS1 THADA NRXN3 ANK1 IGF2BP2 HHEX FTO PCGF3 HMG20A DMRTA1 PPARG GLIS3 KRTAP5-6 CTRB2 PLEKHA1 HNF1B SLC30A8 NCR3LG1 FBXW7 ARAP1 ALKBH3 CTRB1 ADCY5 PTPRD YKT6

Column: 41598_2019_44076_MOESM6_ESM.xlsx-Sheet2-Unnamed_34
Caption: less than 0.01 were excluded. We found 13 SNPs from Scott et al. and **6**  Table S6
Genes (37): DUSP8 GIPR IGF2BP2 HMG20A DGKB VPS26A TMEM154 GCK GPSM1 INAFM2 PPARG WFS1 PAM GLIS3 ANK1 JAZF1 SLC30A8 TBC1D4 LPP PTPRD PRC1 ANKRD55 MAEA BCAR1 ZMIZ1 KCNQ1 IRS1 THADA KLHL42 ARL15 ADCY5 RBMS1 KCNJ11 TCF7L2 SPRY2 FTO DMRTA1

Column: 41598_2019_44076_MOESM6_ESM.xlsx-Sheet2-Unnamed_37
Caption: less than 0.01 were excluded. We found 13 SNPs from Scott et al. and **6**  Table S6
Genes (34): SLC30A8 LPP TCF7L2 JAZF1 RBMS1 INAFM2 ANK1 KCNJ11 TBC1D4 GIPR ARL15 ZMIZ1 ZBED3 SPRY2 BCAR1 DUSP8 VPS26A FTO ADCY5 THADA DMRTA1 IRS1 GLIS3 GPSM1 PPARG IGF2BP2 WFS1 MAEA HMG20A DGKB TMEM154 KCNQ1 PRC1 KLHL42

Column: 41598_2019_44076_MOESM12_ESM.xlsx-Differential_peaks-C1-Unnamed_23
Caption: active enhancers (C3 sites) and 11.7% with CTCF bound sites (C4 sites) (Supplemental Table **12**)  Table S12
Genes (32): ENTREP2 TOP6BL TP53I11 RYR2 RRAGB RAET1G AGPAT3 DAGLA KCNH6 NRP2 ITGBL1 INPPL1 BHLHE41 DPYSL4 LPAR6 FST CNIH3 SIRT6 CDKL3 MBNL2 KDM2B TMEM134 TESC IMPDH1 RPTN GDF11 CD9 TNK1 VPS50 RGS20 SH3BP4 MMP14

Column: 41598_2019_44076_MOESM12_ESM.xlsx-Differential_peaks-C1-Unnamed_24
Caption: active enhancers (C3 sites) and 11.7% with CTCF bound sites (C4 sites) (Supplemental Table **12**)  Table S12
Genes (33): TESC MMP14 TMEM134 CDKL3 ITGBL1 VPS50 RYR2 TOP6BL AGPAT3 RPTN TNK1 SH3BP4 GDF11 MIA2 NRP2 BHLHE41 KDM2B RAET1G CNIH3 TP53I11 FST INPPL1 SIRT6 DAGLA MBNL2 DPYSL4 LPAR6 KCNH6 RGS20 ENTREP2 CD9 RRAGB IMPDH1

Column: 41598_2019_44076_MOESM12_ESM.xlsx-Differential_peaks-C2-Unnamed_23
Caption: active enhancers (C3 sites) and 11.7% with CTCF bound sites (C4 sites) (Supplemental Table **12**)  Table S12
Genes (126): TNFRSF10D ARID5A ZBTB14 BAMBI CNTN5 VWDE NPFFR2 ATG5 CCN2 CRB1 SEMA6A RETREG1 GRIA1 FABP5 BBS12 TYW5 FAM107B CNTLN CRYGA ESM1 CAMK2G SF3B5 FRMD3 CENPO TENM2 BEND3 PDLIM5 ADAMTS16 HUNK PCMTD1 ANKRD33B EDIL3 ANK3 KLF11 CHST9 NXPE2 ZNF365 MGST1 KCTD12 DEFB135 ERMN ZEB1 LPP CLEC2A INSIG1 TNFSF13B CD9 MRPL33 ESRRG PM20D1 IFI44 NID2 THAP2 IGDCC4 VPS37D EXOC3L4 CAPN2 ARPP21 SLC9A8 TTC39C TMEM200A SLITRK3 TMEM236 LRRC3B C2CD2 DGAT2L6 TCP10L PGRMC2 DDAH1 EPHA3 NFATC1 ARFGEF2 PELI2 LIFR AGTR1 ARL4C MYH15 CCDC182 SERBP1 PLCL1 SH3D19 FAXC CABCOCO1 SLCO2A1 KLRK1 FHOD3 SOX17 COL24A1 PYROXD2 LRFN5 AGAP1 NTMT1 BICC1 VXN SCN3A PRRX1 FERD3L GDNF TMA16 TRIM69 ITIH5 SESN3 SLC35D4 SPOCK3 ENPP2 TAGAP FOLH1 TMTC2 SLC4A4 THBS2 FAM76B KCNE4 XPNPEP1 GJA10 INTS8 HEY1 MC4R BOC HMGA2 TRANK1 LUZP2 TRPC4 CARMIL1 PRMT8 XCL1 SMIM10L2B

Column: 41598_2019_44076_MOESM12_ESM.xlsx-Differential_peaks-C2-Unnamed_24
Caption: active enhancers (C3 sites) and 11.7% with CTCF bound sites (C4 sites) (Supplemental Table **12**)  Table S12
Genes (135): CCDC182 ESM1 BAMBI COL24A1 LPP TACR3 PDLIM5 TNFSF13B HUNK ANKRD33B SMIM10L2B BOC IFI44 SLC4A4 SF3B5 INSIG1 FSTL1 RLIM TTC39C MRPL33 VWDE SESN3 SLCO2A1 MGST1 TMEM200A CENPO RETREG1 HEY1 CCN2 PYROXD2 LUZP2 NPFFR2 INTS8 XPNPEP1 ENPP2 GDNF DRC5 ARPP21 SLITRK3 ERMN PELI2 ST6GALNAC5 NFATC1 PRRX1 LRFN5 CNTN5 ATG5 FRMD3 TYW5 AGAP1 FAXC EDIL3 SLC9A8 FAM76B ARFGEF2 CNTLN TAGAP THBS2 ITIH5 ARL4C DDAH1 MC4R MYH15 HTR1A TMA16 ZNF365 ZBTB14 PGRMC2 TCP10L SH3D19 C2CD2 ANK3 AGTR1 CAPN2 ESRRG PRMT8 GRIA1 CAMK2G PLCL1 SEMA6A NHLRC2 TRANK1 TNFRSF10D TRIM69 VXN ARID5A CRB1 PM20D1 DEFB135 NID2 HMGA2 LRRC3B NXPE2 KCNE4 TBPL2 SOX17 ZEB1 BICC1 KLRK1 RBM41 FOLH1 EXOC3L4 KLF11 SCN3A CLEC2A GJA10 IGDCC4 TMEM236 VPS37D SLC35D4 TMTC2 FHOD3 CD9 THAP2 CRYGA CARMIL1 XCL1 EPHA3 BBS12 SERBP1 PCMTD1 CABCOCO1 ADAMTS16 FERD3L LIFR CHST9 DGAT2L6 BEND3 SPOCK3 NTMT1 FAM107B KCTD12 FABP5 TRPC4 TENM2

Column: 41598_2019_44076_MOESM12_ESM.xlsx-Differential_peaks-C2-Unnamed_31
Caption: active enhancers (C3 sites) and 11.7% with CTCF bound sites (C4 sites) (Supplemental Table **12**)  Table S12
Genes (53): ENPP2 MYH15 INTS8 ANKRD33B DDAH1 TRPC4 CABCOCO1 IRS1 LUZP2 BACH2 CLSTN2 TRANK1 FAXC HTR1A TMEM236 ANK3 TYW5 PDSS2 L3MBTL4 SYDE2 ARFGEF2 SPOCK3 CNTN5 TNFSF13B LRRC3B ESRRG SCN3A TMTC2 CD9 FHOD3 LGR5 ST6GALNAC3 TCP10L PELI2 KLRK1 PCMTD1 HUNK VWDE PLCL1 FSTL1 SEMA6A BAMBI OSBPL10 CARMIL1 RBM41 MRPL33 NID2 MARCHF1 BOC PRMT8 CCDC148 SLC9A8 ATP9B

Column: 41598_2019_44076_MOESM12_ESM.xlsx-Differential_peaks-C2-Unnamed_32
Caption: active enhancers (C3 sites) and 11.7% with CTCF bound sites (C4 sites) (Supplemental Table **12**)  Table S12
Genes (52): ARFGEF2 TMEM236 PLCL1 TRANK1 FAXC CCDC148 CABCOCO1 SEMA6A HTR1A MYH15 IRS1 CD9 BOC SLC9A8 TCP10L LGR5 BACH2 BAMBI L3MBTL4 HUNK CARMIL1 PELI2 SPOCK3 PCMTD1 MRPL33 SYDE2 PDSS2 INTS8 CNTN5 TYW5 FSTL1 ST6GALNAC3 LRRC3B ANKRD33B DDAH1 VWDE ENPP2 TNFSF13B FHOD3 OSBPL10 PRMT8 NID2 KLRK1 SCN3A RBM41 TRPC4 ATP9B CLSTN2 TMTC2 LUZP2 ESRRG ANK3

Column: 41598_2019_44076_MOESM12_ESM.xlsx-Differential_peaks-C3-Unnamed_23
Caption: active enhancers (C3 sites) and 11.7% with CTCF bound sites (C4 sites) (Supplemental Table **12**)  Table S12
Genes (157): PDZD2 SHISAL2B ANK1 BMPER RBMS1 PPIF GDF11 TM4SF1 RGL1 RTN4RL2 JAG2 RHEB FBRSL1 CORO2B TTC33 DGCR2 CNTFR TCEA3 CYB5A CPQ B3GNT5 NCAPG2 PLS1 MTNR1B YEATS4 SH2D6 ALDOB COTL1 TATDN2 APOL4 PDK4 CHRNB4 NUAK1 FGFR1 MYCBPAP ALKBH5 FBXL16 MAEL EPB41 SH3BP4 JMJD1C BCAR3 RHOF UBASH3A GNAI1 GRAMD2A FAM135B TBC1D8 TIAM1 EFNA4 DLC1 ELAVL4 SLC16A14 PPP2R2B STK24 SOX6 SNRPN SORBS2 KHDRBS3 SYTL3 SACM1L PLA1A NXPE2 ADCY2 CYP2J2 BFSP2 CDK5R1 DPP9 HCRTR1 FOXN3 PTMA CACNA2D2 CERKL KCNK10 HECTD2 AMBP PSD3 LMNTD2 MAP1LC3B RGS17 ZNF703 FRMPD4 ACOT12 ARHGAP12 NRG2 CHD7 NR3C2 MAPRE3 A4GALT EIF3H LMO4 NFATC2 PLEKHG4 PBX1 ARHGAP42 RASD1 TMEM163 DAPP1 PEBP1 FGGY C4orf51 AMIGO2 CIROZ MITF WWP2 NALCN RPS27A MAST3 PSMA1 RAB17 PAQR6 APPL2 PLXNA2 HNMT ENTREP2 DNAJB6 MANBA TMEM184B SYNPO NREP CASP8 ICAM1 SIM1 CD34 C20orf144 FNIP2 FOXP1 SPRY1 CD93 ASAP2 DHX32 GATAD2A FAM76B PDE9A PHYHIP DDC ENAH LRMDA SOCS1 VASH1 LMO3 DAP RBFOX1 IRF2BPL ADAMTS18 MRPL28 SNAI3 ITIH4 DBI LRP4 BHLHE41 RNF180 MLPH PDE3A VLDLR BMP5 GLIS3

Column: 41598_2019_44076_MOESM12_ESM.xlsx-Differential_peaks-C3-Unnamed_24
Caption: active enhancers (C3 sites) and 11.7% with CTCF bound sites (C4 sites) (Supplemental Table **12**)  Table S12
Genes (173): APOL4 TTC33 PLS1 MLANA EPB41 ICAM1 RBMS1 STK24 FBRSL1 PEBP1 MLPH GATAD2A EFNA4 DDC PDE3A FGGY PHYHIP MITF RHOF LRMDA MANBA TMEM184B CASP8 GBP2 ADCY2 DNAJB6 SHISAL2B CD93 VASH1 JAG2 MYCBPAP SYTL3 C4orf51 P2RY1 OR4N2 BHLHE41 MAPRE3 ARHGAP42 PSMA1 PPIF DAPP1 RGS17 DLC1 CACNA2D2 C20orf144 FAM76B MRPS23 MTNR1B HCRTR1 RBFOX1 TCEA3 CNKSR3 HNMT RPS27A COTL1 DBI TATDN2 GPR45 KHDRBS3 MAST3 FAM135B ARHGAP12 GDF11 BCAR3 IRF2BPL LOC728743 TIAM1 MRPL28 TMEM163 PAQR6 SH3BP4 PPP2R2B TMEM242 ITIH4 SPRY1 ADAMTS18 TBC1D8 PLXNA2 SYNPO RNF180 CD34 ACOT12 NALCN FGFR1 MAP1LC3B UBASH3A SIM1 ELAVL4 ALDOB RGL1 GNAI1 ALKBH5 GRAMD2A NR3C2 CIROZ LRP4 CERKL FOXN3 NABP1 FBXL16 ZNF703 BMPER BFSP2 KCNJ6 SOX6 B3GNT5 RRP8 AMBP TM4SF1 SNRPN A4GALT HECTD2 ANK1 CHD7 NXPE2 BMP5 CORO2B JMJD1C CHRNB4 RHEB RAB17 GLIS3 ATOH8 PLA1A CPQ KCNK10 ASAP2 SNAI3 NCAPG2 CYB5A CDK5R1 HTR1F NUAK1 FRMPD4 APPL2 VLDLR PLEKHG4 PDE9A FOXP1 FNIP2 NFATC2 YEATS4 SH2D6 DHX32 WWP2 SORBS2 DPP9 NRG2 PTMA LMO4 LMNTD2 AMIGO2 PDK4 ENTREP2 RTN4RL2 EIF3H LMO3 CNTFR SOCS1 PBX1 NREP PDZD2 RASD1 SLC16A14 DAP CYP2J2 SACM1L OTULINL MAEL DGCR2 ENAH CDRT15 PSD3

Column: 41598_2019_44076_MOESM12_ESM.xlsx-Differential_peaks-C4-Unnamed_23
Caption: active enhancers (C3 sites) and 11.7% with CTCF bound sites (C4 sites) (Supplemental Table **12**)  Table S12
Genes (91): VWDE ARID5B CLPB GBE1 PCDH17 XCL1 CNTNAP5 TRAPPC9 PLXNB3 CRISP1 PSRC1 ECE2 TSKU GAP43 SLC45A3 CPOX ADAMTS16 IL1RN PCDH18 NOBOX CARHSP1 C1orf21 AADAC PRLH PKHD1 IGF1 RSPH1 PNMA1 RUNX1 CCNL1 DIP2C RAP1GAP2 SCIN PSMD2 CRBN USP6NL FAR2 TPBGL CEP57 CAPN2 NAV3 LOC102724652 KCNIP4 PAPOLG LRRC72 CMC4 SLC20A1 LRRIQ1 DNASE1L3 PRR15 CRYGA NIPAL4 KIAA1217 NAV2 CHAT PPP1R17 MPEG1 IPO11 MATR3 HINT1 PLCB4 RASSF3 ZC3H12C FAM219B OR2A14 CXCL13 RWDD1 H2BC13 SLC35D4 ELAPOR2 SMIM45 ELN RPS6KA4 TSN BIN1 CSNK1G3 CASTOR1 MYRFL RGS17 MTHFD1L HECTD4 UFL1 EXOG SLC3A2 IFI27L2 SLF1 DRC2 NSMCE3 DHRS7 TSPAN12 TTC39B

Column: 41598_2019_44076_MOESM12_ESM.xlsx-Differential_peaks-C4-Unnamed_24
Caption: active enhancers (C3 sites) and 11.7% with CTCF bound sites (C4 sites) (Supplemental Table **12**)  Table S12
Genes (97): HECTD4 C1orf21 BIN1 DRC2 TSN PAPOLG DHRS7 ELAPOR2 UFL1 CPOX CEP57 CCNL1 PPP1R17 DNASE1L3 VWDE PNMA1 CHAT SLC20A1 NOBOX AADAC PCDH18 PKHD1 SLC3A2 NAV2 ARID5B CARHSP1 ELN TTC39B PCDH17 CSNK1G3 PRLH LRRC72 SLC45A3 RWDD1 EXOG MATR3 SCIN NXPH2 SLF1 OR2A14 TBPL2 USP6NL ECE2 DIP2C PSRC1 PLCB4 CRISP1 LRRIQ1 RSPH1 CNTNAP5 MYRFL NSMCE3 KCNIP4 CLPB RPS6KA4 LOC102724652 KRR1 XCL1 SLC35D4 TPBGL IL1RN IFI27L2 PRR15 FAM219B CASTOR1 TRAPPC9 KCNE2 CMC4 SMIM45 MTHFD1L KIAA1217 GBE1 GPR151 IPO11 TMEM135 NIPAL4 CRBN HINT1 TSPAN12 RGS17 CAPN2 GEMIN8 GAP43 PLXNB3 IGF1 NAV3 PSMD2 ZC3H12C FAR2 ADAMTS16 RASSF3 CXCL13 TSKU CRYGA RAP1GAP2 H2BC13 MPEG1

Column: 41598_2019_44076_MOESM16_ESM.xlsx-Sheet1-Unnamed_17
Caption: more prevalent in T2D versus non-diabetic donors based on Fisher’s exact test (Supplemental Table **16**)  Table S16
Genes (53): PRR20E EIF3L EPB41 AKAP13 HDAC9 CTNS CBS LIFR PIK3CG MT1G DKK3 TMEM236 MSRA PPP2R1B TENT5C SMPX ETFBKMT ANO6 SLC16A7 DAOA PHF3 CDH18 ARFGAP3 CISH ARHGEF3 EEPD1 SLC16A14 MCF2L2 GLCCI1 MESP2 QSOX2 CNTNAP2 ANO5 UTP23 CPA4 COL21A1 PELI2 ZC3H14 ARL6IP6 BACH1 MYOZ2 APOL4 CD44 ZNF608 POTEJ CCDC182 TM9SF3 SH3PXD2B GABRA2 TTC29 DPYS EPC1 SLC35E1
